Paper: PMC3808111
Source: Rummagene, which extracts columns of genes from supplementary tables. Genes are given as human symbols even where the study used another organism, and not in the table's order.

Column: v1.xml-Table_1-Gene
Genes (5): HLA-B, MT-CYB, PIGR, PIP, RPLP0
